Paper: PMC10917968
Gene lists read by software from the paper's tables and supplementary files (Rummagene). Names were converted to human gene symbols, whatever the organism studied; row order is not kept.

Column: DataSheet_2.csv--Unnamed_1
Genes (764): ABCA1 ABCB11 ACAA2 ACACA ACACB ACAD9 ACOX2 ACSL4 ACSM3 ACTA2 ACTR1A ACVRL1 ADA2 ADAM17 ADAM9 ADCY7 ADH1B ADH1C ADH4 ADH6 ADIPOQ ADIPOR1 ADPGK AIM2 AKR1B10 AKT1 ALAD ALDH3A2 ALDH7A1 ALDH9A1 ALDOB AMOTL1 AMOTL2 ANAPC1 ANAPC10 ANAPC7 ANGPTL4 AP1G1 AP1S1 AP2S1 APC APCS APLP2 APOA1 APOA2 APOA4 APOB APOC2 APOC3 APOH APP AQP8 ARG1 ARHGAP35 ARHGEF2 ARHGEF6 ARMH3 ARRB1 ATF4 ATF7IP ATG101 ATG2B ATOX1 ATP6V1E1 ATP6V1F ATP6V1G2 ATP7A AXL BANF1 BAX BCAP31 BCL2 BCL2L1 BIRC3 BLK BMP10 BPI BRAF BRPF3 BST2 C1S C3 C3AR1 C4BPA C5 C6 C8A C8B C9 CALM1 CAPN5 CARD9 CASP12 CASP3 CASP4 CASP6 CASP7 CASP8 CAT CBL CCL13 CCL19 CCL2 CCL4 CCN2 CCNA2 CCR1 CCR2 CCR4 CCR7 CCS CD14 CD163 CD180 CD19 CD209 CD244 CD34 CD36 CD3D CD3E CD3G CD4 CD44 CD6 CD68 CD84 CD86 CD8A CD8B CDH2 CDH5 CDK4 CDKN1A CDKN2C CDON CEACAM3 CEBPA CETP CFH CFHR1 CFHR4 CFHR5 CFI CFLAR CFTR CHI3L1 CHMP4B CHUK CIITA CKAP4 CNOT10 COL10A1 COL14A1 COL16A1 COL1A1 COL1A2 COL3A1 COL4A1 COL4A2 COL5A1 COL5A3 COL6A3 COL6A5 COL7A1 COX4I2 COX6A1 COX6B1 COX7B COX7C CPA3 CPB2 CPN1 CPT1A CR1 CREB1 CREB3 CREBBP CRK CRKL CRP CSF1R CSF3R CSNK1A1 CSNK1D CSNK1E CSNK1G3 CSNK2A1 CSNK2B CTBP2 CTNNB1 CTNND1 CTSB CTSD CTSL CTSW CUL1 CUL3 CXCL10 CXCL11 CXCL12 CXCL16 CXCL2 CXCL8 CXCR1 CXCR3 CXCR4 CXCR6 CYBB CYCS CYFIP1 CYP1A1 CYP1A2 CYP27A1 CYP2C19 CYP2C8 CYP2C9 CYP2E1 CYP2J2 CYP7A1 CYP8B1 DAPK1 DAXX DDIT3 DDR2 DEPDC5 DERL1 DERL2 DIAPH1 DLL1 DLL4 DOCK1 DOCK2 DUSP7 DUSP8 DYNLL1 E2F4 EEF2K EGFR EGR1 EHMT1 ELN ELOVL6 EOMES EP300 EP400 EPAS1 EPHX2 ERC1 ERN1 ERO1A ERP29 F11R F5 F8 FABP4 FABP5 FADD FAP FAS FASN FBP1 FCAR FCER1A FCER1G FCRL2 FGA FGB FGD2 FGF19 FGF2 FGF21 FGG FGL2 FLI1 FLNB FLT1 FLT4 FN1 FNIP2 FOXP3 FPR1 FRS2 FST FURIN FZD2 FZD5 GAB1 GAS1 GATA3 GBP4 GBP5 GCNT1 GLI1 GLI2 GLI3 GLP1R GNB4 GNG2 GNLY GNPTAB GOT2 GPC4 GPR65 GPX2 GPX3 GRB10 GREM1 GSK3B GUSB GZMA GZMB GZMH HADH HADHA HAVCR1 HCAR2 HCFC1 HCK HDAC4 HDC HIF1A HIF3A HIKESHI HKDC1 HLA-A HLA-B HLA-DPA1 HLA-DQA1 HLA-DQA2 HLA-DRA HLA-E HLA-F HLA-G HMGCS2 HMOX1 HSBP1 HSD11B1 HSD17B4 HSP90AA1 HSP90AB1 HSPG2 HTRA2 HVCN1 ICAM1 ICOS IFI27 IFI35 IFI6 IFNG IFNGR1 IGF1 IGF1R IHH IKBKB IL10 IL10RA IL11 IL12RB2 IL13 IL17A IL18R1 IL1B IL1R1 IL1RAP IL20RB IL21R IL27 IL2RA IL2RB IL33 IL4 IL6 IL6ST ILK INPP5D INSR IQGAP1 IRAK3 IRF1 IRF3 IRF4 IRF8 IRS1 ISG15 ISG20 ITCH ITGA1 ITGA4 ITGA5 ITGA9 ITGB1 ITGB3 ITPR2 JAG1 JAG2 JAK1 JAK2 JMJD4 JUN KANSL1 KAT6A KDM2A KDM3B KDM5D KDR KIF3A KIR2DL3 KLF5 KLKB1 KLRB1 KLRD1 KLRK1 KMT2D KNG1 KRAS LAG3 LAMA3 LAMC1 LAMTOR2 LAMTOR4 LATS1 LATS2 LDLRAP1 LEP LEPR LGALS3 LGMN LILRB2 LIPA LIPC LIPG LOX LOXL1 LOXL2 LOXL4 LPA LPAR5 LPCAT1 LPL LRP1 LRP2 LRP6 LRRC32 LTA LTB LYN MAF MAML1 MAML2 MAML3 MAP1LC3A MAP2K1 MAP3K1 MAPK1 MAPK10 MAPK11 MAPK8 MAPK9 MARCO MASP1 MBTPS2 MECP2 MEF2A MEFV MET MFAP3 MKI67 MLXIPL MMP1 MMP10 MMP11 MMP12 MMP13 MMP14 MMP16 MMP2 MMP3 MMP7 MMP8 MMP9 MMRN1 MMUT MOB1B MS4A1 MS4A2 MS4A4A MTMR14 MTMR4 MTOR MUC5B MYD88 MYL2 MYLK NCAM1 NCEH1 NCF1 NCF4 NCK2 NCKAP1L NCOA2 NCOR2 NCR1 NCSTN NDUFA1 NDUFB5 NDUFB6 NDUFB8 NDUFC1 NDUFS3 NDUFS5 NEDD8 NF1 NFAM1 NFKB1 NID1 NID2 NKG7 NLRC4 NLRP3 NOL7 NOS1 NOS3 NOTCH1 NOTCH2 NOTCH3 NOTCH4 NPC1 NPHP4 NR1H2 NR1H3 NR1H4 NRIP3 NRP2 NUBP1 NUMB OAS1 OASL OCLN OGT OSBPL5 P2RY13 P3H3 P4HB PANX1 PARP1 PARP4 PC PCCB PCK1 PDE2A PDE3B PDGFB PDGFRB PDHA1 PECAM1 PELI1 PELI2 PGK1 PGM1 PHLPP1 PHYKPL PIDD1 PIK3C3 PIK3CA PIK3CB PIK3R4 PIK3R5 PKHD1 PLCB2 PLCB3 PLCG1 PLCG2 PLG PLIN4 PLPP4 PLTP PNOC PNPLA3 POSTN PPARA PPARD PPARG PPARGC1A PPIA PPM1A PPP2CA PRAP1 PRDX1 PRDX6 PREX1 PRF1 PRKAA1 PRKAB2 PRKACA PRKACB PRKAG1 PRKAG2 PRKCA PRKDC PRLR PROS1 PSEN2 PSENEN PSMB1 PSMB7 PSMB8 PSMC3 PSMD13 PTAFR PTCH1 PTGER4 PTGS2 PTK2 PTK2B PTPA PTPN1 PTPN11 PTPN12 PTPN6 PTPRC PYGM RAB7B RAC1 RAC2 RAC3 RAP1B RAPGEF1 RAPGEF2 RASGRP4 RBX1 RELA RELB RELN RETN RGS7 RHO RIPK3 RNF111 RNF152 ROCK2 RORA RPLP0 RPS27A RPS6KA2 RPS6KB2 S100A12 S100A4 SAA1 SCD SCIN SDC3 SEC24C SEC61B SEH1L SELENOS SEM1 SERPINE1 SERPINF1 SERPING1 SERPINH1 SH2D1A SIGLEC5 SIL1 SIRT1 SKI SKP1 SKP2 SLC25A10 SLC25A13 SLC2A2 SLC37A4 SMAD2 SMAD3 SMAD4 SMAD6 SMARCC2 SMURF1 SNAI2 SOD1 SORBS1 SOS1 SP1 SP3 SPIB SPOP SPOPL SPP1 SRC SREBF1 SSR2 SSR4 STAT1 STAT3 STAT5A STAT5B STK4 SUFU SUGT1 SYK TBC1D4 TBL1XR1 TBX21 TCF7L1 TCF7L2 TCL1A TEK TGFB1 TGFB1I1 TGFBR1 TGFBR2 THBS1 THBS2 THBS3 TIMP1 TIMP2 TJP1 TJP2 TLN1 TLR1 TLR2 TLR4 TLR6 TLR8 TM6SF2 TNF TNFRSF17 TNFSF10 TNFSF14 TNN TPR TRADD TRAF2 TRAF6 TRAT1 TRIB3 TRRAP TTN TXN TXN2 TXNDC5 UBA52 UBE2D2 UBE2N UBE4B UQCRB UQCRFS1 UQCRH VAMP8 VAV1 VCAM1 VEGFA VEGFB VIM WAS WWC1 XAF1 XBP1 XIAP YWHAB YWHAE YWHAG YWHAQ ZFYVE16
